Paper: PMC12869478
Gene lists read by software from the paper's tables and supplementary files (Rummagene). Names were converted to human gene symbols, whatever the organism studied; row order is not kept.

Column: mp5c00916_si_001.pdf-5-Master_gene
Genes (19): AHNAK, GPHN, MAP1S, BCLAF1, FN1, MCM3, EIF5B, FXR2, AAK1, LIMA1, SMN2, IGF2R, NGDN, MAP1B, NEXN, SRRM2, MAK16, TGFB1I1, CAV2

Column: mp5c00916_si_001.pdf-6-Master_gene_symbol
Genes (34): TRIM56, MCM3, ZNF316, MTCL1, IWS1, SMIM13, RPS6KB1, RIN3, MPRIP, BMS1, NRBF2, AKAP12, LUC7L2, SPAST, ATRX, MAP1B, TRA2A, TOP2B, NAV1, TOR1AIP2, HTATSF1, PDS5B, RALY, LMNB1, FMNL1, RELL1, EFHD2, INPPL1, TP53BP1, STT3B, EIF2AK2, SSB, NEMF, ANLN

Column: mp5c00916_si_001.pdf-7-MDN1
Genes (33): STIM1, SPEN, CCDC82, CAST, CENPC, PTPRJ, HMGA1, CPNE1, CHD2, BRPF1, ABL2, EPC2, CEP170B, APBB2, ZC3H18, TNRC18, KATNA1, RPLP2, HTATSF1, PRIMPOL, JMJD1C, FOXJ2, BNIP2, DLGAP4, MPV17L2, ARHGAP12, TUT7, GIT1, MDN1, IWS1, SNTB2, ABCF1, DUT

Column: mp5c00916_si_001.pdf-8-YBX1
Genes (36): MAP1S, PCNP, TUSC2, REPS1, RABEP1, IL1RAP, KDM2A, ELP2, RFFL, PUM1, TMEM94, TICRR, ACIN1, USP34, SNAPC5, SON, ZC3H13, KIAA0930, ZNF687, POP5, SHARPIN, KANSL1, PLEKHF2, AKAP12, CLIC6, SETD1A, PEX14, HUWE1, CLCC1, HTT, ATRIP, YBX1, DDX41, SNRK, C1orf35, PALLD

Column: mp5c00916_si_001.pdf-9-TOR4A
Genes (35): YTHDC2, PPP1R12A, ARID1A, CLIP1, RERE, MTCL1, U2SURP, SPTBN1, PI4K2A, SETD5, SUPT6H, ZFHX4, RBL1, PLEC, SCAF8, SF3B1, ATOX1, RREB1, TCF12, TLK2, SRRM2, MCM9, PLEKHA7, CTDSPL2, LUZP1, RBM12, NUFIP2, AHNAK, HP1BP3, AFAP1L2, PRPF3, RHPN2, UCKL1, DDA1, ERBIN
